Paper: PMC7109886
Source: Rummagene, which extracts columns of genes from supplementary tables. Genes are given as human symbols even where the study used another organism, and not in the table's order.

Column: bty694_supplementary_tables.xls-Table_S1-Unnamed_12
Genes (78): ACE2, ANPEP, ANXA5, AP3D1, AXL, CCR5, CD151, CD209, CD4, CD46, CD55, CD80, CD81, CD86, CDHR3, CLDN1, CLEC4G, CLEC4M, CLEC5A, CR1, CR2, CXADR, CXCR4, DAG1, DPP4, EFNB2, EFNB3, EGFR, F11R, FLVCR1, HAVCR1, HLA-DRB1, HSPA8, HTR2A, HYAL2, ICAM1, IDE, ITGA2, ITGA4, ITGA5, ITGAV, ITGB1, ITGB3, ITGB5, ITGB6, ITGB8, LAMP1, LDLR, MERTK, MOG, NCAM1, NECTIN1, NECTIN2, NECTIN4, NGFR, NPC1, OCLN, PHB1, PVR, RPSA, RTN4R, SCARB1, SCARB2, SELPLG, SIGLEC1, SLAMF1, SLC10A1, SLC1A5, SLC20A1, SLC20A2, SLC52A1, SLC52A2, TFRC, TNFRSF14, TNFRSF4, TYRO3, VCAM1, XPR1

Column: bty694_supplementary_tables.xls-Table_S2-Unnamed_1
Genes (26): ACE2, ANPEP, AP3D1, CCR5, CD4, CD46, CXCR4, FLVCR1, HYAL2, ITGA4, ITGA5, ITGAV, ITGB1, ITGB3, ITGB6, ITGB8, NECTIN1, NECTIN4, SIGLEC1, SLAMF1, SLC10A1, SLC20A2, SLC52A2, TFRC, TNFRSF4, VCAM1

Column: bty694_supplementary_tables.xls-Table_S2-Unnamed_7
Genes (30): ACE2, ANPEP, CCR5, CD4, CD46, CR2, CXCR4, FLVCR1, HLA-DRB1, ICAM1, ITGA5, ITGAV, ITGB1, ITGB3, ITGB5, ITGB6, ITGB8, NCAM1, NECTIN1, NECTIN4, RPSA, SLAMF1, SLC10A1, SLC20A1, SLC20A2, SLC52A1, SLC52A2, TFRC, TNFRSF4, VCAM1

Column: bty694_supplementary_tables.xls-Table_S7-Unnamed_2
Genes (74): ACE2, ANPEP, ANXA5, AXL, CCR5, CD151, CD209, CD4, CD46, CD55, CD80, CD81, CD86, CDHR3, CLDN1, CLEC4G, CLEC4M, CLEC5A, CR1, CR2, CXADR, CXCR4, DAG1, DPP4, EFNB2, EFNB3, EGFR, F11R, FLVCR1, HAVCR1, HLA-DRB1, HSPA8, HTR2A, ICAM1, IDE, ITGA2, ITGA5, ITGAV, ITGB1, ITGB3, ITGB5, ITGB6, ITGB8, LAMP1, LDLR, MERTK, MOG, NCAM1, NECTIN1, NECTIN2, NECTIN4, NGFR, NPC1, OCLN, PHB1, PVR, RPSA, RTN4R, SCARB1, SCARB2, SELPLG, SLAMF1, SLC10A1, SLC1A5, SLC20A1, SLC20A2, SLC52A1, SLC52A2, TFRC, TNFRSF14, TNFRSF4, TYRO3, VCAM1, XPR1
